Gene lists read by software from the paper's tables and supplementary files (Rummagene). Names were converted to human gene symbols, whatever the organism studied; row order is not kept.

Genes (270): A1BG, ABTB1, ACP2, ACP5, ACTB, ADAMDEC1, ADAP2, ADK, ALDH1A1, ALOX5AP, ANKRD28, ANPEP, ANXA5, APOC1, APOE, ARHGAP24, ARPIN, ATF3, ATP5F1E, ATP5MK, ATP6V0B, ATP6V1F, B2M, BCAP31, BCS1L, BHLHE40, BTG1, BTG2, C12orf57, C1QC, C3, CAPG, CAPN10, CCDC43, CCDC93, CCL2, CCL7, CCNL1, CD101, CD4, CD52, CD59, CD74, CDK5RAP3, CEMIP2, CENPE, CES1, CFL1, CHMP1B, CIITA, CLEC5A, CLK1, COL6A2, COX17, COXFA4L3, CRYL1, CST7, CTSB, CTSD, CTSL, CTSZ, CTTNBP2, CXCL1, CXCL5, CYB561A3, CYBA, CYP1B1, CYP27A1, DDB1, DDX3Y, DHDH, DUSP1, DUSP23, EEF1A1, EGR1, ELP5, EMP3, ENPP2, ETV5, F13A1, FCER1G, FCGR2B, FKBP2, FN1, FOLR2, FOS, FOSB, FTH1, FTL, FUCA1, FUOM, GATC, GCHFR, GIMAP4, GIMAP7, GM2A, GNLY, GPNMB, GSTK1, GSTM1, GSTP1, GZMA, HLA-A, HLA-C, HLA-DMA, HLA-DMB, HLA-DPA1, HLA-DPB1, HLA-DQA2, HLA-DQB1, HLA-DRA, HLA-DRB1, HLA-DRB5, HLA-E, HMGB2, HS3ST1, HSP90AA1, HSP90B1, HSPA5, HSPA8, HYI, IER2, IFITM2, IL4I1, IRF4, ISCU, ITGB2, JUN, JUNB, JUND, KIAA0930, KLF2, KLF4, KLF6, LACC1, LGALS1, LGALS3, LHFPL2, LIMS1, LRRC37A2, LSP1, MAFB, MCEE, MCRIP2, METAP2, METTL27, MFHAS1, MICOS13, MMP9, MPEG1, MRPL41, MRPL51, MRPL54, MS4A6A, MS4A7, MT-ATP6, MT-ATP8, MT-CO1, MT-CO2, MT-CO3, MT-CYB, MT-ND3, MT-ND4, MT-ND4L, MT-ND5, MT-ND6, MYL6, MYO1D, NAIF1, NARF, NCEH1, NCS1, NDUFB7, NDUFS5, NFKBIA, NFKBIZ, NIBAN2, NOL7, NOMO1, NPC2, NR4A1, NR4A2, P2RY11, PACSIN2, PCF11, PDLIM7, PDXK, PFN1, PHC2, PID1, PKM, PLAUR, PLEKHF2, PMP22, PPP1R15A, PSAP, PSMA6, PSMD9, PTMA, PTPRCAP, PUS1, PYCARD, RAB31, RARRES1, RASA4, RBM3, RILPL2, RIPK2, RNASET2, RNF141, RNF44, RPS3, RPS4Y1, RRP7A, RSRC2, S100A10, S100A11, S100A12, S100A4, S100A6, S100A8, S100A9, SAT1, SCARB2, SDC2, SEC61B, SEC61G, SELENOP, SELENOW, SERF2, SERPINA1, SERPINB2, SH3BGRL3, SLC11A1, SLC12A7, SLC35E2B, SLC35F6, SLC39A8, SLC52A2, SLC9A9, SOD1, SQOR, SRD5A3, STARD7, SZT2, TAF13, TAGAP, TALDO1, TGFBI, THBS1, TMEM107, TMEM138, TMEM176A, TMEM176B, TOR3A, TPM3, TRPM2, TSPO, TUBA1C, TUT4, TXN, TYROBP, UCP2, UTY, VASP, VCAN, VMO1, WNT5A, ZFP36, ZNF593
Column: 41467_2022_29450_MOESM12_ESM.xlsx-Monocytes_intermediate-Gene
Caption: in the cohort of CVID patients and healthy controls. We obtained the transcriptome of ~**10**  Supplementary Data 10

Genes (172): A1BG, ADA, ALDH1A1, ALDOA, ALOX5AP, ANXA2, APOBEC3A, ARHGAP12, ARHGAP24, ATP6V0B, B2M, BTG2, C1QA, C1QC, CADM1, CAPG, CCAR1, CCL2, CD36, CD37, CD69, CD74, CD83, CLEC2B, CLEC5A, CSRNP1, CTSC, CX3CR1, CXCL1, CXCL2, CXCL3, CXCL8, CYP2S1, DAB2, DDHD1, DEMA1, DESI2, EGR1, EPHB2, EPS8, EREG, F13A1, FABP5, FCER1G, FCGR1A, FGL2, FOLR2, FOSB, FTL, FUCA1, GAPDH, GBP5, GNG2, GPX1, GSTP1, HBEGF, HCAR3, HERC5, HLA-A, HLA-C, HLA-DPA1, HLA-DPB1, HLA-DQA2, HLA-DQB1, HLA-DQB2, HLA-DRA, HLA-DRB5, ID3, IER2, IFIT1, IFIT2, IFIT3, IFITM1, IFITM2, IFITM3, IL18BP, IL1B, IL1RN, IL7R, IMPDH1, ISG15, ISG20, JUN, JUNB, KCNMA1, KLF2, LACC1, LGALS1, LILRA1, LILRA2, LILRB1, LMNA, LRRC8D, LY6E, MMP9, MRC1, MRPL41, MT-ATP8, MT-CYB, MT-ND4L, MT1E, MT1F, MT1G, MT1H, MT1M, MT1X, MTX1, MX1, MX2, NCF2, NDUFV2, NEDD9, NINJ1, NPC2, NQO2, NR4A1, NUPR1, OAS1, OAS3, OPTN, PARVB, PDE4DIP, PFN1, PKM, PLA2G7, PMP22, POU2F2, PTGR1, PXK, RBP1, RIPK2, RNASET2, RRP7A, RSAD2, S100A10, S100A11, S100A12, S100A6, S100A8, S100A9, SAT1, SCIMP, SELENOP, SEMA6B, SERPING1, SH3PXD2B, SLC39A8, SLC3A2, SLC7A11, SLC9A9, STAB1, STK17B, TAGAP, TALDO1, TGFBI, THBS1, TIMP1, TLR8, TMEM167A, TMEM18, TMEM181, TMSB4X, TNFSF10, TNFSF18, TUBA1A, TUBA1C, TULP4, TYMP, UCP2, YWHAG, ZDHHC12, ZFP36
Column: 41467_2022_29450_MOESM12_ESM.xlsx-Monocytes_non-classical-Gene
Caption: in the cohort of CVID patients and healthy controls. We obtained the transcriptome of ~**10**  Supplementary Data 10

Genes (13): ADGRG3, ALOX5AP, APOBEC3G, CCR1, CD52, CTSW, FCER1G, GNLY, HIF1A, HLA-B, IFI44L, IFI6, IFIT3
Column: 41467_2022_29450_MOESM12_ESM.xlsx-NK_CD16_bright_activated-Gene
Caption: in the cohort of CVID patients and healthy controls. We obtained the transcriptome of ~**10**  Supplementary Data 10

Genes (347): ABLIM1, ACTG1, ADAM28, ADGRG1, ADGRG3, AHNAK, AKR1C3, ALOX5AP, AMZ1, ANXA1, APOBEC3G, ARHGAP30, ARHGAP9, ARL4A, ARL6IP5, ASB8, ATP5MJ, B2M, BANF1, BATF, BEX4, BTG1, BTN3A2, C12orf75, C1orf162, CALHM6, CALM1, CAPN12, CAPN2, CATSPER1, CCL4, CCL5, CCND2, CCR1, CD2BP2, CD38, CD3E, CD44, CD52, CD7, CD74, CD79B, CD84, CDKN2A, CEBPD, CEP78, CHMP4A, CKLF, CLCN3, CLDND1, CLDND2, CLEC2B, CLEC2D, CLIC3, CLN3, CLSTN3, CMC1, COMMD7, COX5B, CPNE7, CRIP1, CST7, CTSD, CTSW, CX3CR1, CXCR3, CXCR4, CXXC5, DAPK2, DCK, DDAH2, DDX3Y, DHRS3, DIPK1A, DNPH1, DPEP2, DUSP1, DUSP16, EEF1A1, EEF1B2, EEF1D, EEIG1, EIF3G, EIF4EBP1, EIF5A, EML4, EMP3, ERAP2, ERN1, ETFB, EVI2B, EVL, EZH1, F2R, FAM43A, FAS, FCER1G, FCGR3A, FCHO2, FCRL6, FGFBP2, FGR, FHL3, FLNA, FOS, FTH1, GABARAPL2, GALNT11, GAPDH, GBP3, GCHFR, GIMAP1, GIMAP7, GMFG, GNB2, GNLY, GPR171, GPX4, GRAP2, GSN, GZMA, GZMB, GZMH, GZMK, GZMM, H3-3B, HIF1A, HLA-C, HLA-DPA1, HLA-DPB1, HLA-DRB1, HMGN2, HMGN4, HNRNPA1, HSD17B11, IFNG, IFNGR1, IKZF2, IL16, IL18R1, IL18RAP, IL9R, IQGAP1, ITGAE, ITGB1, ITGB2, ITM2A, ITM2B, ITM2C, JAK1, JAML, KCNK12, KIR2DL1, KIR2DL3, KIR3DL1, KLF2, KLF6, KLHDC2, KLHL6, KLRB1, KLRC2, KLRC3, KLRC4, KLRF1, KLRG1, KRT81, KRT86, LAG3, LAPTM5, LAT2, LBH, LDLRAD4, LIMD2, LIME1, LRRC2, LTA, LUZP1, LYST, LZTFL1, MAPK1, MAPRE2, MARCHF3, MCM7, MCOLN2, MFSD6, MGMT, MIEF2, MLH3, MLLT3, MRPS6, MT-ATP6, MT-ATP8, MT-CO1, MT-CO2, MT-CO3, MT-CYB, MT-ND2, MT-ND3, MT-ND4, MT-ND5, MYDGF, MYO1G, MYO6, NEIL1, NIN, NKG7, NMRK1, NOP10, NOSIP, NRIP1, NT5C3A, NUCB2, OCIAD2, OSTF1, OXNAD1, PABPC1, PCID2, PDCD4, PDE4DIP, PDGFRB, PFN1, PGAM1, PIK3IP1, PLAC8, PLEK, PLP2, PLXDC1, PMEPA1, POFUT4, PPP1R14B, PPP1R15A, PPP2R5C, PRDM1, PRF1, PRNP, PRR3, PRSS23, PTK2B, PTMA, PTMS, PTPRC, PTPRM, PTTG1, R3HDM4, RAB11FIP1, RAB29, RAB34, RAB3GAP1, RALGPS2, RAP1GAP2, RASSF1, RBPJ, RNF213, RPL10, RPL10A, RPL14, RPL24, RPL31, RPL34, RPL36AL, RPL37A, RPL7, RPS10, RPS20, RPS21, RPS23, RPS24, RPS25, RPS26, RPS4Y1, RPS5, S100A11, SAMD3, SAMD9L, SARAF, SELENOH, SELL, SEPTIN6, SERPINB9, SESN1, SETD3, SH2D1A, SH2D1B, SH3BGRL3, SHFL, SIGLEC7, SKIL, SLC16A3, SLC25A26, SLC38A1, SLC5A3, SMDT1, SNAI3, SNRNP27, SNRPD2, SNX11, SPOCK2, SRGN, SRP54, STAG3, STK17A, SYNE1, SYNGR1, SYPL1, SYTL2, TASP1, TBCD, TC2N, THEMIS2, TIGIT, TIMP1, TKTL1, TLE4, TMA16, TMEM123, TMEM258, TMIGD2, TMSB10, TMSB4X, TNFAIP3, TOX, TPT1, TSPAN2, TTC38, TUBA4A, TUBB, TUT4, TXK, TXNIP, UBE2B, UCP2, UPP1, UQCRH, UXT, VIPR2, VPS36, XCL1, YARS1, ZBTB38, ZEB2, ZNF135, ZNF395, ZNF610, ZNF678, ZNF683, ZNF718, ZNHIT3
Column: 41467_2022_29450_MOESM12_ESM.xlsx-NK_CD16_bright-Gene
Caption: in the cohort of CVID patients and healthy controls. We obtained the transcriptome of ~**10**  Supplementary Data 10

Genes (10): ATF5, CCL5, FCGR2B, GATC, HLA-B, HLA-DQB1, KDELR2, RPS4X, RPS4Y1, ZNF585A
Column: 41467_2022_29450_MOESM12_ESM.xlsx-Plasma_cells-Gene
Caption: in the cohort of CVID patients and healthy controls. We obtained the transcriptome of ~**10**  Supplementary Data 10

Genes (17): CDK2AP2, DNPH1, FCGR3A, FGFBP2, GNLY, GZMK, HLA-B, HLA-C, HLA-DPB1, HLA-E, IL7R, ITGA1, RPL13, RPL28, RPLP1, RPS18, RPS26
Column: 41467_2022_29450_MOESM12_ESM.xlsx-T_gd-Gene
Caption: in the cohort of CVID patients and healthy controls. We obtained the transcriptome of ~**10**  Supplementary Data 10

Genes (1247): AAGAB, AAMP, AARS1, ABCA1, ABCE1, ABCF1, ABRACL, ACAT1, ACD, ACIN1, ACOT2, ACOT7, ACP6, ACSL3, ACSL5, ACSS2, ACTN4, ACTR1A, ACTR1B, ACYP1, ADAM15, ADGRE1, ADISSP, ADSS2, AGPAT5, AHSA1, AIF1, AKIRIN2, ALG13, ALG5, ALOX5AP, ALYREF, AMPD2, ANAPC11, ANKRD36, ANKRD54, ANP32A, ANP32B, ANP32E, ANXA4, ANXA5, ANXA6, AP1S1, AP2M1, AP2S1, APH1A, APOL6, APRT, ARF5, ARHGAP30, ARHGAP4, ARHGDIA, ARHGDIB, ARHGEF1, ARHGEF10, ARHGEF3, ARHGEF9, ARL4A, ARL6IP1, ARL6IP5, ARPC1B, ARPC2, ARPC4, ARPC5L, ARPP19, ARV1, ASB2, ASF1B, ASH2L, ASNSD1, ATAD5, ATF3, ATF4, ATF7IP, ATG101, ATIC, ATL3, ATP1B3, ATP5F1A, ATP5F1C, ATP5F1D, ATP5F1E, ATP5MC1, ATP5MC2, ATP5ME, ATP5MF, ATP5MG, ATP5MJ, ATP5PB, ATP5PD, ATP6V0E1, ATP6V0E2, ATP6V1H, ATRX, B4GALNT3, BATF3, BAX, BBC3, BBLN, BCAP31, BCCIP, BCL2L12, BCLAF1, BCS1L, BICDL1, BLOC1S1, BLOC1S2, BLOC1S6, BLVRA, BMS1, BOLA3, BRCA1, BRD2, BRD4, BRIP1, BRIX1, BRK1, BSG, BST2, BTG1, BTG2, BTG3, BZW2, C11orf58, C11orf71, C12orf57, C18orf32, C9orf78, CAB39, CACYBP, CALM2, CALM3, CAND1, CAPNS1, CAPRIN1, CASP3, CBX5, CCDC167, CCDC50, CCDC59, CCDC71, CCDC85C, CCNB2, CCND2, CCND3, CCNI, CCNL1, CCS, CCT4, CD37, CD3G, CD48, CD5, CD52, CD69, CD74, CD84, CD99, CDC123, CDC14A, CDC40, CDCA4, CDCA5, CDCA7, CDK2AP2, CDK5RAP3, CDK7, CDKN3, CEBPZ, CELF2, CENPA, CEP15, CEP55, CERS2, CFAP20, CFL1, CFLAR, CGREF1, CHCHD5, CHLSN, CHMP3, CHRAC1, CHURC1, CIB1, CIRBP, CISD2, CKS2, CLPX, CLTA, CMC4, CMTM3, CNBP, CNIH1, CNOT1, CNOT11, CNOT7, CNP, CNPPD1, CNTLN, CNTRL, COL18A1, COMMD1, COMMD6, COPB1, COPE, COPS7B, CORO1B, COTL1, COX16, COX20, COX5B, COX6B1, COX7A2L, COX7B, COX7C, COX8A, CPSF6, CRIP1, CS, CSF1, CSNK2A1, CSRP1, CST7, CSTB, CTDP1, CTLA4, CTSB, CTSC, CTSZ, CTU2, CUL2, CUL3, CUL5, CXCR3, CYB561A3, CYB5B, CYC1, CYCS, CYP4V2, DAD1, DALRD3, DAP3, DARS1, DAZAP2, DBF4, DCAF16, DCTD, DCTPP1, DDB2, DDIAS, DDIT4, DDOST, DDX1, DDX11, DDX21, DDX27, DDX39A, DDX3Y, DECR1, DEF8, DEK, DENND1C, DENR, DEPDC1B, DERL1, DGKQ, DHRS4L2, DHX15, DLGAP1, DLGAP5, DMXL1, DNAAF2, DNAJA1, DNAJA2, DNAJB11, DNAJC12, DNAJC15, DNAJC19, DNAJC9, DNM2, DNPH1, DOHH, DRC9, DRG1, DTD1, DUS1L, DUS3L, DUSP1, DUT, DYNC1LI1, DYNC2I2, DYNLL1, DYNLT3, E2F4, ECH1, EEF1D, EFCAB11, EFHD2, EHBP1L1, EID1, EIF1AY, EIF2S2, EIF3A, EIF3B, EIF3E, EIF3F, EIF3H, EIF3J, EIF3L, EIF3M, EIF4A3, EIF4H, EIF5B, ELF1, ELMO1, ELOB, ELOVL5, ELP2, EMC6, EMC7, EMD, ENDOD1, ENSA, ENTPD1, EOLA2, EPAS1, EPC1, ERAP2, ERCC1, ERG28, ERGIC3, ERH, ERP29, ETF1, ETFA, ETV7, EVC2, EVL, EWSR1, EXOSC10, EXOSC8, EZR, F8, FABP5, FADS2, FAH, FAM107B, FAM110A, FAM120AOS, FAM174C, FAM76A, FANCA, FANCE, FANCG, FASLG, FAU, FBL, FBXL5, FBXW5, FDFT1, FDPS, FDX2, FDXR, FEN1, FHIP2A, FKBP5, FKBP8, FLNA, FLOT2, FOS, FOSB, FRG1, FTH1, FUCA1, FURIN, FUT7, FYB1, FZR1, G0S2, GALM, GAPVD1, GAR1, GATD3, GBP1, GBP4, GBP5, GCLM, GCNT1, GDI2, GEMIN7, GET3, GET4, GFUS, GGA3, GGCT, GGH, GID8, GLIPR1, GLMN, GLRX5, GLS, GMFG, GNAI2, GNAS, GNB1, GNL2, GNPDA1, GOLT1B, GPALPP1, GPHRA, GPI, GPN3, GPR15, GPR183, GPRIN3, GPX4, GRB2, GSPT1, GSTK1, GSTM1, GSTO1, GTF2A2, GTF2F1, GYPC, GZMB, GZMK, H1-10, H1-3, H1-5, H2AC12, H2AC13, H2AC17, H2AX, H2BC9, H3-3B, H3C3, H4C3, H4C6, HACD3, HAUS3, HAUS4, HAVCR2, HAX1, HBEGF, HCLS1, HCST, HDAC3, HDAC9, HDDC2, HDHD3, HDIP1, HIPK1, HLA-B, HLA-DMA, HLA-DOA, HLA-DPA1, HLA-DPB1, HLA-DQA1, HLA-DRA, HLA-DRB1, HLA-DRB5, HMBS, HMGB1, HMGB2, HMGB3, HMGN1, HMGN4, HMMR, HNRNPA0, HNRNPA3, HNRNPAB, HNRNPDL, HNRNPF, HNRNPK, HNRNPM, HPF1, HPRT1, HROB, HSD11B1, HSDL2, HSPA4, HSPB1, HSPBP1, HUWE1, IAH1, ICAM2, ICMT, ICOS, IDH2, IDH3A, IDNK, IDS, IER2, IER3IP1, IFI16, IFI27L2, IFITM3, IFNAR2, IFNG, IFT25, IFT57, IKBIP, IL10, IL10RB, IL17A, IL17F, IL2RA, IL4I1, IL5, IL6, IL7R, IL9, ILF2, ILF3, ILK, IMP4, INIP, IQCC, IRF1, ISCU, ITGA4, ITGAL, ITGB1, ITM2A, IWS1, JAGN1, JPT1, JUN, KATNA1, KATNAL1, KDELR2, KDM1A, KDM2A, KHDRBS1, KIAA1671, KIF22, KIF2A, KIF9, KLF6, KRTCAP2, KTN1, LACTB2, LAMTOR2, LAMTOR5, LAP3, LAPTM5, LARP7, LBH, LBR, LCK, LCP1, LCP2, LDLR, LEPROTL1, LGALS1, LGALS3, LGALS3BP, LGALS9, LIMD2, LIME1, LIMS1, LIPT1, LMAN2, LMNB1, LPXN, LRPPRC, LRR1, LRRC32, LRRC58, LRRC59, LRRCC1, LSM7, LSP1, LTB, LYAR, LYST, M6PR, MACROH2A1, MAD2L1, MAF1, MAGOH, MALSU1, MALT1, MAP2K2, MAP2K3, MAP3K8, MAPK1IP1L, MAZ, MBD2, MCM2, MCM3, MCM7, MCOLN2, MCRS1, MCUB, MDH2, MEA1, MED10, MED4, METRNL, METTL26, METTL2A, METTL4, METTL5, MICOS10, MICOS13, MID1IP1, MIDEAS, MINK1, MIS18A, MKNK2, MLLT11, MMACHC, MOB1A, MOV10, MPC2, MPG, MPRIP, MRM3, MRPL10, MRPL11, MRPL12, MRPL13, MRPL15, MRPL2, MRPL3, MRPL32, MRPL35, MRPL4, MRPL40, MRPL43, MRPL44, MRPL52, MRPL9, MRPS12, MRPS18C, MRPS2, MRPS21, MRPS22, MRPS33, MRPS34, MRPS35, MRPS6, MRTO4, MSC, MT1E, MT2A, MTA1, MTCH2, MTLN, MTX2, MVP, MYB, MYBBP1A, MYCBP, MYL12A, MYO9B, NAAA, NACA, NAMPT, NAP1L1, NAP1L4, NASP, NCAPG2, NCBP2AS2, NCR3, NDFIP1, NDUFA3, NDUFA7, NDUFB1, NDUFB10, NDUFB11, NDUFB2, NDUFB3, NDUFB4, NDUFB5, NDUFC1, NDUFC2, NDUFS3, NDUFS8, NDUFV1, NEDD9, NFKBIA, NFKBIZ, NHERF1, NICOL1, NIFK, NIPA2, NMB, NME1, NME2, NMI, NOAZFP, NOB1, NOC2L, NOC4L, NOL11, NONO, NOP58, NPDC1, NR4A2, NSA2, NSUN2, NT5C3B, NTPCR, NUB1, NUBP2, NUDC, NUDCD2, NUDT1, NUDT21, NUDT5, NXT1, OARD1, OGFOD2, OSBPL3, OST4, OXA1L, P2RY10, PABPC1, PABPC4, PABPN1, PACRGL, PAG1, PAGE5, PARK7, PARN, PARP1, PARP9, PASK, PCK2, PCMT1, PCNA, PCNP, PDAP1, PDCD6, PDCD6IP, PDHB, PEBP1, PELO, PELP1, PET100, PEX16, PEX2, PEX39, PFDN1, PFDN4, PFDN5, PFDN6, PFKFB3, PFKL, PFKP, PGLS, PHPT1, PHTF1, PIANP, PIDD1, PIK3CD, PIN4, PLAA, PLAAT4, PLAC8, PLEK, PLEKHJ1, PMPCB, POC1B-GALNT4, POLA2, POLE3, POLR1F, POLR1H, POLR2A, POLR2D, POLR2L, POMP, POMZP3, POP4, PPARG, PPDPF, PPHLN1, PPIA, PPID, PPP1CA, PPP1R14B, PPP1R15A, PPP1R15B, PPP2R2B, PPP2R5C, PPP4C, PRDX1, PRDX2, PRDX4, PRDX5, PRELID1, PRG4, PRICKLE4, PRKAR1A, PRKCB, PROSER1, PRP4K, PRPF19, PRPF31, PRPS1, PRR13, PRRC2A, PRRT1, PRSS16, PRSS21, PSMA2, PSMA3, PSMA4, PSMA7, PSMB1, PSMB10, PSMB2, PSMB8, PSMB9, PSMD14, PSMD6, PSMD8, PSME1, PSME2, PSME3, PSMF1, PTBP1, PTGES2, PTGES3, PTGR3, PTP4A2, PTPMT1, PTPN2, PTPN6, PTPN7, PTPRC, PTPRCAP, PTPRM, PTTG1, PUF60, PUS7, PWP2, R3HCC1, RAB11B, RAB11FIP1, RAB1B, RAB35, RAB6A, RAB7A, RABL2B, RAD21, RAD23B, RAD50, RAD51AP1, RAE1, RAF1, RALY, RANBP2, RANGAP1, RAP1A, RARS1, RBBP6, RBCK1, RBFA, RBIS, RBM39, RBM42, RBM45, RBM8A, RBMX, RDH10, REEP5, RER1, RESF1, REXO1, RFC1, RGS10, RHBDD2, RHOA, RHOT2, RILPL2, RIOK1, RIPK2, RNASET2, RNF103, RNF14, RNF187, RNF34, RNH1, RNMT, RNPS1, ROMO1, RPA3, RPL13, RPL21, RPL22, RPL22L1, RPL26L1, RPL31, RPL34, RPL35, RPL35A, RPL36, RPL37, RPL37A, RPL38, RPL39, RPL39L, RPL41, RPL7, RPL9, RPN2, RPS15A, RPS17, RPS19BP1, RPS21, RPS27, RPS27L, RPS28, RPS29, RPS4X, RPS4Y1, RPS5, RPS6KA4, RPS9, RPUSD3, RPUSD4, RRM1, RRP1, RRP12, RRP9, RSL1D1, RSL24D1, RSRC2, RSRP1, RTF1, RTF2, RTRAF, RUMY2, S100A11, SAE1, SAFB, SAFB2, SAMHD1, SAMM50, SAMSN1, SAP18, SAP30, SARAF, SARNP, SATB1, SAXO2, SBNO2, SCAND1, SCNM1, SDHA, SDHAF4, SDHC, SDHD, SEC11A, SEC11C, SEC31A, SEC61G, SEMA4D, SEPTIN9, SERF2, SERPINB1, SESN3, SESTD1, SF1, SF3A1, SF3A2, SF3B2, SF3B4, SF3B6, SFPQ, SFT2D1, SGK3, SGTA, SH2B3, SH2D1A, SH3BGRL3, SH3BP2, SH3GL1, SH3GLB1, SHKBP1, SIGIRR, SIGMAR1, SIRPG, SKA3, SKAP1, SKIC8, SKP1, SLBP, SLC19A1, SLC1A5, SLC25A46, SLC25A6, SLC2A4RG, SLC39A1, SLC66A1, SLC68A1, SLC71A1, SLC75A1, SLIRP, SMAD3, SMARCA5, SMARCC1, SMARCE1, SMC3, SMC4, SMCO4, SMIM19, SMNDC1, SMYD5, SNAPC5, SNRNP25, SNRNP35, SNRNP40, SNRNP70, SNRPB, SNRPB2, SNRPC, SNRPD1, SNRPD3, SNRPE, SNRPF, SNRPG, SNU13, SNX2, SNX5, SNX6, SOD1, SON, SORBS3, SP140, SP140L, SPATS2L, SPC24, SPHK1, SPN, SPRYD4, SPTAN1, SQOR, SRC, SREK1IP1, SRP72, SRPK1, SRR, SRRM1, SRSF4, SRSF5, SRSF7, SSB, SSBP4, SSNA1, SSR3, ST8SIA1, STAG2, STAMBPL1, STAT1, STK39, STK4, STMN1, STMP1, STOM, STOML2, SUB1, SUCLG2, SUMO1, SYCE2, SYCP2, SYNE2, SYNGR2, SYTL3, TAF13, TAF15, TAGLN2, TANGO6, TAP1, TAPBP, TBPL1, TCEA1, TCF7, TDP2, TELO2, TENT4A, TFDP1, TGFBRAP1, TGS1, THADA, THEMIS, THOC7, TIGIT, TIMM13, TIMM23, TIMM50, TIMM8B, TIPARP, TK1, TLK1, TM2D1, TM9SF2, TMA7, TMBIM6, TMC6, TMC8, TMED3, TMEM109, TMEM123, TMEM126A, TMEM134, TMEM14A, TMEM14B, TMEM220, TMEM230, TMEM258, TMEM268, TMEM50B, TMOD3, TMPO, TMSB10, TMSB4X, TNFAIP8, TNFRSF1B, TNFSF10, TNFSF14, TNPO3, TOLLIP, TOMM20, TOMM22, TOMM5, TOMM7, TOX2, TOX4, TPM3, TPM4, TPP2, TRA2A, TRA2B, TRAF3IP3, TRAT1, TRIM28, TRIM59, TRIP13, TRMT1, TRMT112, TRMT2B, TRNAU1AP, TRPS1, TSN, TSPO, TSPYL1, TSPYL2, TSR2, TSTD1, TTC32, TUBA4A, TUBA8, TUBB4B, TUFM, TWF2, TXN2, TXNDC5, TXNL1, TYMS, TYSND1, U2AF2, UBAP1, UBAP2, UBC, UBE2C, UBE2E1, UBE2G1, UBE2I, UBE2L3, UBL4A, UBL5, UCP2, UFC1, UNK, UPF3A, UQCC3, UQCR10, UQCR11, UQCRB, UQCRC1, UQCRC2, UQCRFS1, UQCRH, UQCRQ, URI1, USO1, USP15, USP16, UTP18, UTP3, VAPA, VAV1, VBP1, VDAC1, VOPP1, VPS28, VPS33B, VPS4A, VRK2, VTI1B, WASF2, WBP11, WDR1, WDR36, WDR74, WDR77, WIPF1, XAB2, XRN2, XYLT2, YDJC, YEATS2, YEATS4, YIF1A, YJU2, YLPM1, YME1L1, YTHDC1, YTHDF2, YWHAB, YWHAG, YY1, ZAP70, ZBTB32, ZBTB40, ZC3H15, ZC3H6, ZCRB1, ZFP57, ZMAT2, ZMYM5, ZNF207, ZNF22, ZNF24, ZNF267, ZNF581, ZNF749, ZNF761, ZNF775, ZNF800, ZNG1A, ZNRD2, ZWINT
Column: 41467_2022_29450_MOESM12_ESM.xlsx-T_regs-Gene
Caption: in the cohort of CVID patients and healthy controls. We obtained the transcriptome of ~**10**  Supplementary Data 10

Genes (1493): AAMP, AATF, ABHD14B, ABHD17A, ABRACL, ACAA2, ACACA, ACD, ACOT4, ACOT7, ACSL3, ACSL5, ACTB, ACTN1, ACTR1A, ADGRE1, ADH5, ADI1, ADORA2A, ADPGK, ADPRH, ADRM1, ADTRP, AEBP2, AFG3L2, AFMID, AGAP3, AGFG1, AGFG2, AGL, AGO2, AGPAT5, AHNAK, AHSA1, AIF1, AIFM1, AIM2, AIMP1, AIMP2, AK3, AKAP13, AKAP8L, AKIRIN1, AKIRIN2, AKR1B1, ALG3, ALYREF, AMD1, AMZ2, ANKLE2, ANKRD11, ANKRD52, ANXA4, ANXA5, ANXA6, AP1M1, AP1S1, AP2B1, AP3D1, APBB1IP, APEX1, API5, APMAP, APOBEC3B, APOBEC3C, APOBEC3G, ARGLU1, ARHGAP10, ARHGDIB, ARHGEF1, ARID5B, ARL14EP, ARMC9, ARMH1, ARPC1B, ARPC2, ARPC4, ARPC5L, ARPP19, ARVCF, ASB13, ASB2, ASCC3, ASMTL, ASTE1, ATF3, ATF5, ATG4D, ATOX1, ATP13A3, ATP1A1, ATP1B3, ATP2A2, ATP5F1E, ATP5PD, ATP5PF, ATP6AP2, ATP6V0C, ATP6V0E2, ATP6V1H, ATP8A1, ATPAF1, ATXN7L3B, AUP1, AVL9, B4GALNT3, B4GALT5, BAG1, BAK1, BATF3, BAX, BBC3, BBLN, BCAS2, BCAT1, BCCIP, BCL2A1, BCL2L14, BCL7C, BCLAF1, BIN1, BIRC3, BKGD, BLVRA, BMS1, BOD1L1, BRD2, BRD4, BRD9, BRI3, BRI3BP, BSCL2, BSG, BSPRY, BST2, BTG2, BTN3A2, BUD31, BZW2, C11orf24, C11orf58, C12orf57, C12orf75, C17orf58, C1D, C1orf122, C8orf33, C9orf78, CABIN1, CACNA2D4, CALD1, CALR, CAMSAP1, CAMTA1, CAPN7, CAPRIN1, CAPZA2, CARS2, CASC3, CASP3, CASP7, CAVIN3, CBR1, CBR4, CBX5, CBX6, CCDC124, CCDC126, CCDC137, CCDC144A, CCDC25, CCDC50, CCDC86, CCDC9, CCL20, CCL3, CCL4, CCM2, CCNB1IP1, CCND2, CCNG1, CCNL1, CCR6, CD151, CD2, CD226, CD27, CD2AP, CD40LG, CD44, CD48, CD5, CD52, CD55, CD59, CD6, CD63, CD69, CD70, CD81, CD82, CD8B, CD9, CD99, CDC123, CDC23, CDC34, CDC37, CDC42EP3, CDCA7L, CDH3, CDIP1, CDK1, CDK11A, CDK11B, CDK7, CDKN2A, CDR2, CDT1, CDV3, CEBPZ, CELF1, CEMIP2, CEP128, CEP15, CEP55, CEP95, CFAP45, CFLAR, CGAS, CHAF1A, CHD1, CHD4, CHD8, CHMP1A, CHMP1B, CHMP2A, CHMP4B, CHN1, CHPF, CHRNA5, CHURC1, CISD1, CISD3, CITED2, CIZ1, CKLF, CKS2, CLASP2, CLDND1, CLINT1, CLIP1, CLN8, CLP1, CLPTM1L, CLTB, CLTC, CMC1, CMTM3, CMTM8, CNN2, CNOT9, CNPY3, COA1, COA6, COMMD6, COPB2, COPRS, COPS2, COPS9, CORO1A, CORO1C, COTL1, COX14, COX19, COX6A1, CPSF6, CREBZF, CROT, CSK, CSNK2A1, CSRP1, CST7, CSTB, CSTF2, CTCF, CTDNEP1, CTDP1, CTLA4, CTNNA1, CTNNBIP1, CTSB, CTSC, CTU2, CUL3, CXCR5, CYB5B, CYBB, CYBC1, CYRIB, CYSTM1, CYTIP, DAD1, DARS1, DCAF15, DCAF4, DCTN1, DCUN1D5, DDIT4, DDOST, DDX1, DDX21, DDX39A, DDX39B, DDX3Y, DDX46, DDX56, DDX59, DEMA1, DERL2, DFFA, DGCR6L, DGKH, DGUOK, DHRS4L2, DHX8, DHX9, DIAPH1, DIS3, DLGAP1, DMRT2, DNAAF2, DNAJA2, DNAJC12, DNAJC16, DNAJC19, DNAJC2, DNAJC5, DNM1L, DNM2, DNPEP, DNPH1, DOHH, DOK2, DPH2, DPP9, DPYD, DTD1, DTL, DTX2, DUS1L, DUS3L, DUSP1, DUSP10, DUSP14, DUSP4, DYNC1LI2, DYNC2I1, DYNLL2, DYNLT1, E2F4, EBPL, EEF1A1, EEF1AKMT2, EFHD2, EHD1, EI24, EID1, EIF1AX, EIF1AY, EIF3B, EIF3C, EIF3D, EIF3F, EIF3I, EIF3J, EIF4A3, EIF4ENIF1, EIF4G1, EIF5A, EIF5B, EIF6, ELL2, ELMO1, ELOVL5, ELP3, EMC3, EMC4, EMD, EMILIN2, EML2, EMP3, ENDOD1, ENTPD4, EOLA2, EPOP, ERAP1, ERGIC3, ETAA1, ETF1, ETHE1, ETV7, EXOC2, EXOSC6, EXOSC7, F2R, F5, FABP5, FAH, FAM111B, FAM120B, FAM162A, FAM168B, FAM174C, FAM241A, FANCB, FAS, FASTKD2, FBXL5, FBXO22, FBXO6, FDFT1, FDXR, FERMT3, FGFRL1, FLNA, FMR1, FN3KRP, FNBP1, FNDC9, FOS, FOSB, FOSL1, FOXP1, FOXRED1, FRMD8, FUBP1, FUNDC1, FUT7, FYN, FYTTD1, G0S2, G3BP2, GADD45A, GADD45B, GADD45GIP1, GAK, GALM, GALNT18, GALNT2, GAPDH, GART, GATA3, GATAD1, GATAD2A, GATB, GATD3, GBA1, GBP1, GBP2, GBP3, GBP4, GBP5, GCSH, GGCT, GGT1, GIT1, GJB2, GLA, GLIPR1, GLMP, GLO1, GLRX5, GLS, GMPS, GNA15, GNAI2, GNAS, GNB2, GNG8, GNL2, GNPDA1, GNPNAT1, GOLGA4, GPAT4, GPN3, GPR183, GPRIN3, GRAP2, GRB2, GRIPAP1, GRK6, GRPEL1, GRPEL2, GSPT1, GSTM1, GSTM3, GSTM4, GSTO1, GTF2B, GTF2H2, GTF3A, GTPBP4, GTPBP6, GUK1, GYG1, GYPC, GZMH, H1-10, H2AC13, H2AC14, H2AJ, H3-3A, H3C1, HACD3, HADH, HAUS2, HAUS6, HAVCR2, HDAC7, HDGF, HDIP1, HEBP2, HECTD1, HENMT1, HERC2, HERC6, HGS, HIGD2A, HLA-A, HLA-B, HLA-DPA1, HLA-DPB1, HLA-DRA, HLA-DRB5, HLA-E, HMBS, HMCES, HMGA1, HMGB3, HMGCS1, HMGN2, HMGXB4, HMOX2, HNRNPA1, HNRNPA3, HNRNPAB, HNRNPDL, HNRNPL, HNRNPLL, HNRNPUL1, HOPX, HOXB2, HPF1, HRAS, HSD11B1, HSD17B12, HSF2, HSP90AB1, HSPA14, HSPA1B, HSPA4, HSPA8, HSPB1, HSPD1, HVCN1, HYOU1, ICAM2, ICE1, ICMT, ICOS, ID2, IDS, IER3, IFI27L2, IFI44, IFI44L, IFI6, IFIT5, IFITM3, IFNG, IFT57, IGHMBP2, IGSF3, IL16, IL17F, IL18RAP, IL2, IL21, IL2RA, IL32, ILF3, IMMP2L, IMP4, IMPDH1, INAFM2, INHBA, INO80B, INPP1, INTS1, IQCE, IRAK1, IRF1, IRF7, IRF8, ISCU, ISG15, ISG20, ITGA4, ITGB2, JAK1, JMJD1C, JPT1, JUNB, KANSL1, KARS1, KATNA1, KCMF1, KCNAB2, KCNK1, KCNN4, KCTD20, KDELR2, KDM1A, KDM5A, KDM5D, KHSRP, KIAA0040, KIAA1143, KIF1C, KIF9, KIFBP, KIR3DL2, KLF3, KLF6, KLHL34, KPNA4, KRR1, KTN1, LAGE3, LAIR2, LAMTOR2, LAMTOR5, LAPTM4B, LARP1, LAT, LBH, LDOC1, LENG9, LEPROTL1, LGALS3, LGALS9, LGALSL, LHFPL6, LIG3, LITAF, LLPH, LMAN2, LPGAT1, LPXN, LRFN1, LRRC58, LRRC59, LSG1, LSM5, LSM6, LSP1, LSR, LST1, LTA, LTB, LTBR, LTN1, LUC7L3, LYAR, LYRM4, LYST, MAD1L1, MAD2L1BP, MAD2L2, MAGOH, MAGOHB, MAK, MAK16, MAL, MALSU1, MAMSTR, MAN1A1, MAP2K2, MAP2K3, MAP2K4, MAP3K4, MAP3K8, MAP7D1, MAPK13, MAPK1IP1L, MAPKAP1, MARCKSL1, MARK3, MAZ, MBP, MCAT, MCCC2, MCL1, MCM10, MCM2, MCM4, MCM5, MCMBP, MCOLN2, MDFIC, MDH2, MDM2, MED1, MED11, MED27, MED28, MED4, MESP1, METTL8, MFF, MGAT1, MIS18BP1, MKNK2, MLEC, MLF1, MLLT1, MLST8, MOCS1, MOGS, MPND, MPRIP, MRM2, MRPL18, MRPL21, MRPL30, MRPL32, MRPL36, MRPL4, MRPL40, MRPL57, MRPS12, MRPS14, MRPS2, MRPS25, MRPS6, MRRF, MRTO4, MSC, MSH6, MSRB1, MT-CO3, MT-ND2, MT1A, MT1E, MT1G, MT1X, MT2A, MTAP, MTDH, MTFP1, MTFR2, MTG2, MTHFD1L, MTLN, MTPN, MTRR, MUL1, MVD, MX1, MYCBP2, MYDGF, MYEF2, MYH9, MYL6, MYO1B, MYOF, MZT2A, MZT2B, NAA15, NAA38, NADK, NAF1, NAMPT, NAP1L4, NASP, NAT14, NBPF14, NCBP2, NCBP2AS2, NCDN, NCF4, NCOA4, NCOR1, NCOR2, NCR3, NDFIP1, NDUFA1, NDUFAB1, NDUFAF1, NDUFAF8, NDUFB10, NDUFB2, NDUFB4, NDUFB6, NDUFC1, NEDD4L, NEDD9, NELFB, NELL2, NENF, NFATC1, NFE2L1, NFE2L3, NFKBIA, NHS, NICOL1, NIFK, NIPA2, NIPAL4, NLGN4Y, NLN, NMB, NME1, NME2, NOAZFP, NOB1, NOC2L, NOL9, NOP10, NOP16, NOP58, NOPCHAP1, NOTUM, NPEPL1, NPLOC4, NPM1, NPM3, NR4A2, NRDC, NSD1, NSMF, NT5DC2, NTMT1, NUCKS1, NUCLEOLIN, NUDCD1, NUDCD2, NUDT12, NUDT21, NUDT3, NUDT4, NUDT8, NUFIP2, NUP133, NUP210, NUP98, NUTF2, NXN, ODC1, ODR4, OGA, OGFR, OPA1, ORAI2, OSM, OTUB2, PABPN1, PAGE5, PAIP2, PANK2, PARK7, PARP1, PARP14, PASK, PCBP1, PCM1, PCNA, PCSK7, PCYOX1L, PDCD1, PDCD10, PDCD2L, PDCD5, PDCD6IP, PDE4B, PDIA6, PDRG1, PDS5A, PDXK, PDZD11, PEBP1, PELO, PER1, PEX39, PFDN1, PFDN2, PFDN4, PFDN5, PGAM1, PGAM5, PHAX, PHB1, PHEX, PHF5A, PHLDA1, PHLDA2, PHLDA3, PHPT1, PHYH, PI4K2B, PIGH, PIM1, PIM3, PINX1, PIR, PITRM1, PLAAT4, PLEKHA3, PLEKHB2, PLK1, PLK3, PLP2, PMAIP1, PML, PMM2, PMPCA, PNISR, PNKD, PNO1, PNP, PNPLA4, PNRC2, POFUT1, POFUT3, POLE3, POLR1B, POLR1F, POLR1H, POLR2A, POLR2B, POLR2D, POLR2E, POLR2F, POLR2J, POLR2J3, POLR2L, POLR3G, POMP, POMZP3, POP4, POP5, POP7, PPAN, PPAT, PPFIBP1, PPHLN1, PPID, PPME1, PPP1R14B, PPP1R15A, PPP2CA, PPP4R3A, PPTC7, PRCC, PRDM13, PRDX5, PRELID1, PREX1, PRG4, PRICKLE4, PRKACB, PRKAR1B, PRMT2, PRPF18, PRPF19, PRPF3, PRPF39, PRPF40A, PRPF8, PRPS2, PSEN1, PSMG3, PSTPIP2, PTDSS1, PTER, PTGDR, PTGER4, PTGR3, PTMA, PTMS, PTPN11, PTPN22, PTPN6, PTPN7, PTPRC, PTPRK, PTPRN2, PTRH2, PTTG1, PUDP, PWP2, PYHIN1, QTGAL, RAB11FIP1, RAB13, RAB22A, RAB30, RAB34, RAB35, RAB40C, RAB4A, RAB5IF, RAB8B, RABAC1, RABEP2, RABEPK, RABL6, RACK1, RAD23B, RAD50, RAD51C, RAE1, RALBP1, RALGAPB, RANBP3, RANGRF, RARA, RASIP1, RASSF1, RBBP6, RBFA, RBM25, RBM26, RBM3, RBM34, RBM38, RBM39, RBPJ, RCHY1, RCL1, RCN1, REL, RELA, REPIN1, REV3L, RGCC, RGS10, RHBDD2, RILPL2, RIOX1, RMDN1, RMND1, RNASEH1, RNASEH2A, RNASET2, RND1, RNF122, RNF125, RNF187, RNF25, RNF34, RNPEP, RNPS1, RPIA, RPL10, RPL10A, RPL13A, RPL18A, RPL23A, RPL26L1, RPL28, RPL29, RPL30, RPL37, RPL39L, RPL4, RPL7A, RPL7L1, RPLP0, RPP30, RPP38, RPRD1A, RPS11, RPS12, RPS15A, RPS18, RPS19BP1, RPS2, RPS23, RPS26, RPS27L, RPS3A, RPS4X, RPS4Y1, RPS5, RPS6, RPSA, RPUSD4, RRM2, RRP1, RRP12, RRP15, RRP1B, RRP9, RSL1D1, RSL24D1, RSRP1, RTCB, RTN4, S100A11, S100A6, SAE1, SART1, SATB1, SAXO2, SBNO1, SCAMP3, SCAND1, SCAPER, SCARB1, SCO1, SDCBP, SDF4, SDHA, SEC11A, SEC11C, SEC16A, SEC23B, SEC61G, SELENOH, SELENOT, SELL, SEMA4D, SEPHS2, SEPTIN11, SEPTIN6, SERAC1, SERPINB1, SERPINB6, SERPINB9, SERPINI1, SESN1, SETD4, SF3A1, SF3B1, SF3B5, SF3B6, SFT2D1, SFXN1, SGTA, SH2D1A, SH3BP1, SH3GLB1, SIAH2, SIDT2, SIGIRR, SINHCAF, SIRT1, SIVA1, SKAP1, SLAMF6, SLAMF8, SLC1A5, SLC25A15, SLC25A32, SLC25A33, SLC25A46, SLC25A5, SLC27A2, SLC35B2, SLC35F2, SLC38A5, SLC39A1, SLC39A14, SLC52A2, SLC6A6, SLC75A1, SLC7A5, SLIRP, SLMAP, SLU7, SLX4IP, SLX9, SMAP1, SMAP2, SMARCA5, SMARCD2, SMC1A, SMC5, SMG7, SMIM13, SMIM19, SMIM3, SMIM30, SMKR1, SMNDC1, SMPDL3A, SMS, SMU1, SMYD5, SNF8, SNRNP200, SNRNP70, SNRPA1, SNRPC, SNRPD1, SNRPD3, SNRPF, SNRPG, SNX12, SNX8, SNX9, SOCS1, SOCS3, SON, SP140, SPACA9, SPAG16, SPAST, SPATA33, SPATC1L, SPCS3, SPHK1, SPINDOC, SPINT2, SPR, SPSB2, SPX, SQLE, SQOR, SQSTM1, SRD5A3, SRF, SRGN, SRI, SRM, SRRM1, SRRM2, SRSF11, SRSF2, SRSF7, SRSF9, SS18L2, SSB, SSBP4, SSR3, ST8SIA1, STAG3, STAMBP, STARD7, STAT1, STAT4, STING1, STK17A, STK25, STK38L, STOM, STRAP, STT3B, STX12, STX16, SUN1, SUN2, SUPT6H, SURF1, SURF6, SYNGR3, SYTL3, TACO1, TAF11, TAF9, TAP1, TARDBP, TASOR2, TBC1D17, TBC1D7, TCEA1, TCOF1, TDG, TFAM, TFB2M, TGFB1, TGIF1, TGS1, THAP1, THAP3, THAP4, TIAL1, TIGAR, TIGIT, TIMCC, TIMM10, TIMM10B, TIMM13, TIMM17A, TIMM50, TIMM8A, TIMM8B, TIMMDC1, TJP2, TLK1, TLN1, TM7SF3, TM9SF2, TMA16, TMA7, TMBIM1, TMCO1, TMED1, TMED10, TMED3, TMEM123, TMEM127, TMEM165, TMEM167A, TMEM179B, TMEM185A, TMEM208, TMEM230, TMEM242, TMEM250, TMEM70, TMEM8B, TMEM97, TMOD3, TNFAIP8, TNFRSF10B, TNFRSF1B, TNFRSF4, TNFSF14, TNRC18, TOE1, TOMM20, TOMM5, TOP2A, TOR3A, TOX2, TP53BP1, TPGS2, TPM3, TPM4, TPRA1, TPT1, TRAF1, TRAF3, TRAF3IP3, TRAPPC10, TRAPPC11, TRAPPC2L, TRAPPC4, TRAPPC5, TRIAP1, TRIM27, TRIM28, TRIM47, TRIM8, TRMT10C, TRMT112, TRMT61A, TRMU, TRNAU1AP, TRO, TROAP, TRPS1, TSC22D3, TSHZ2, TSLIG3A, TSN, TSPO, TSTD1, TTC1, TTC32, TTC4, TTC7A, TUBA4A, TUBB, TUBB4B, TUBGCP2, TUSC2, TVP23A, TWF2, TXNDC17, TXNL1, TXNL4A, TYW3, U2AF1, UBAC1, UBALD1, UBE2C, UBE2L3, UBE2M, UBE2N, UBE3A, UBFD1, UBL5, UBP1, UCK2, UCP2, UFM1, UGCG, UNC45A, UNG, UPF3B, UQCC4, UQCR10, UQCR11, UQCRFS1, UQCRQ, URB1, URB2, URI1, UROS, USO1, USP15, USP18, USP21, USP22, USP25, USP36, USP37, USP7, USP9Y, UTP3, UTS2, UTY, UXT, VAMP1, VANGL1, VAT1, VDAC3, VMA22, VSIR, WARS1, WBP11, WDHD1, WDR43, WDR45, WDR45B, WDR5, WDR77, WDR83OS, WIPF1, WTAP, WWOX, WWP1, XAF1, XPO1, YARS2, YDJC, YES1, YIPF4, YME1L1, YPEL2, YRDC, YTHDF2, YTHDF3, YWHAH, YWHAQ, ZBED1, ZBED2, ZBTB7A, ZC3H11A, ZC3H15, ZFAND5, ZFP36, ZFP36L1, ZFY, ZMYND19, ZNF12, ZNF207, ZNF215, ZNF23, ZNF267, ZNF280C, ZNF286A, ZNF292, ZNF383, ZNF415, ZNF444, ZNF530, ZNF580, ZNF593, ZNF599, ZNF747, ZNF749, ZNFX1, ZNG1A, ZNG1B, ZNRD2, ZRANB2, ZUP1, ZYX
Column: 41467_2022_29450_MOESM12_ESM.xlsx-T4_activated-Gene
Caption: in the cohort of CVID patients and healthy controls. We obtained the transcriptome of ~**10**  Supplementary Data 10

Paper: PMC8975885 (part 6 of 8)
